Source: Rummagene, which extracts columns of genes from supplementary tables. Genes are given as human symbols even where the study used another organism, and not in the table's order.

Genes (6): ASH2L, KDM6A, NCOA6, PAGR1, PAXIP1, WDR5
Column: v319.xml-Table_1-Unnamed_2

Paper: PMC10957308
